Paper: PMC9700710
Gene lists read by software from the paper's tables and supplementary files (Rummagene). Names were converted to human gene symbols, whatever the organism studied; row order is not kept.

Column: 41598_2022_24237_MOESM4_ESM.xlsx-CRE_IM_vs_CRE_CTX-Upstream_Regulator
Caption: differences in gene expression pattern. 132 transcripts coding for transcriptional regulators were differentially expressed (10**4**)  Supplementary Information 4
Genes (29): TBX21, NFKBIA, CREB3L3, VHL, HIF1A, MESP1, LEF1, GRHL2, FOXC2, CDKN2A, KLF15, TP63, E2F1, ATF4, GRHL3, SP110, HNF4A, LHX1, FOXF2, ERG, RELA, SOX11, HSF2, CEBPB, FOXC1, HNF1A, MYC, RAX, NFAT5

Column: 41598_2022_24237_MOESM4_ESM.xlsx-NFAT5-KO_IM_vs_CRE_IM-2000-2021_QIAGEN_All_rights_reserved
Caption: differences in gene expression pattern. 132 transcripts coding for transcriptional regulators were differentially expressed (10**4**)  Supplementary Information 4
Genes (47): IFI16, RUNX1, ATF3, EGR2, ETV4, MAFB, SPIB, STAT3, IRF5, BCL3, POU2F2, SPI1, EGR1, TP73, TBX2, MYB, GFI1, CEBPE, PRDM1, RELB, MSC, SOX4, SPDEF, GLI3, NOSTRIN, JUN, MYBL2, STAT2, SOX11, PYCARD, IRF7, TBX21, STAT4, IKZF1, TEAD2, RUNX3, NUPR1, IKZF3, MEOX2, ARNT2, TFAP2C, BACH2, IRF8, FOS, NFKBIZ, FOXM1, MYC

Column: 41598_2022_24237_MOESM5_ESM.xlsx-CDKN2A_CRE_IM_vs_CRE_CTX-2000-2021_QIAGEN_All_rights_reserved; 41598_2022_24237_MOESM5_ESM.xlsx-CDKN2A_NFAT5-KO_IM_vs_CRE_IM-2000-2021_QIAGEN_All_rights_reserved
Caption: Hypertonicity affects the expression of genes coding for transcription factors like Elf**5**  Supplementary Information 5
Genes (75): CCNE1, FMN2, EFNA1, CCL1, ASF1B, MCM4, BACH2, MMP9, DUSP1, A2M, BCL11B, CCNB1, CXCR5, CDKN1A, TP63, CDKN2B, CXCL6, FANCA, LTA, DHFR, GAS7, GATA3, FST, TNFRSF1B, DNTT, KLK3, PTK2B, IL36B, PTGS2, CDCA7L, CCL11, IGFBP5, EPS8, BBC3, FGF13, CAPG, VIM, EGR2, LEF1, S100A6, CD79B, SOX2, P4HA2, GPRC5A, CRP, NOX4, ITGB3, FHL2, SERPINE1, FGF11, LGALS3, HUNK, IL1R2, TLR4, CCL5, TGIF1, MKI67, PBX3, FLT3, TGFA, CEBPB, PGF, BCL11A, HOXB9, CDKN2A, SERTAD1, VPREB1, TGFBR3, AURKB, IFI35, PDGFA, BTG2, HDGFL3, MMP3, FOXA1
